Gene lists read by software from the paper's tables and supplementary files (Rummagene). Names were converted to human gene symbols, whatever the organism studied; row order is not kept.

Genes (13): HLA-A, HLA-B, HLA-C, HLA-DPA1, HLA-DPB1, HLA-DQA1, HLA-DQB1, HLA-DRB1, HLA-E, HLA-F, HLA-G, MICA, MICB
Column: Table_3.DOCX-0-HLA_gene_or
Caption: the 7.1AH of the PGF homozygous cell line (Horton et al., 2008), shown in **Supplementary Table 3**  Click here for additional data file

Paper: PMC7848197
